Paper: PMC8294564 (part 1 of 2)
Gene lists read by software from the paper's tables and supplementary files (Rummagene). Names were converted to human gene symbols, whatever the organism studied; row order is not kept.

Column: supplementary_table_4_bbaa349.xlsx-CESC-Gene; supplementary_table_5_bbaa349.xlsx-CESC-Gene; supplementary_table_5_bbaa349.xlsx-CESC-NAME
Caption: the rest cell-cycle genes as the core cell-cycle genes [47], which are given in **Supplementary Table S4**  Click here for additional data file
Genes (766): ACACA ACSL3 ACVR1 ACVR1B ACYP1 ADAM17 ADAMTSL3 ADAT1 ADCY6 ADGRB3 ADORA2B AFF1 AGFG1 AGGF1 AHI1 AHNAK AIFM2 AIMP1 AKAP5 AKAP9 AKIRIN2 ALG10 ALPK1 AMD1 AMIGO2 AMPH AMY2B ANGPT2 ANK3 ANKEF1 ANKRA2 ANKRD26 ANKRD28 ANKRD49 ANLN ANO8 ANP32E ANTXR2 ANXA1 AP1G1 AP1S2 AP2A2 AP2B1 AP3M2 APBB3 APEX1 APOBEC3C APOL6 APP APPBP2 ARHGAP11A ARHGAP19 ARHGAP20 ARHGAP25 ARHGEF10 ARHGEF19 ARHGEF39 ARID3B ARIH2 ARL5B ARL6IP1 ARL6IP6 ARL8B ARMC8 ARPP19 ARRDC3 ASB14 ASB7 ASCC3 ASH1L ASPH ASPM ASTE1 ATAD2 ATAT1 ATG2B ATG3 ATG7 ATL2 ATM ATP2A2 ATP6V0E2 AURKA AURKB AVIL AZI2 B2M BAG3 BAMBI BANP BARD1 BBC3 BBS4 BBX BCL2L11 BCL6 BCL7A BCORL1 BFAR BHLHE41 BIRC5 BLM BMF BMP7 BOD1L1 BRCA1 BRCA2 BRD2 BRD3 BRD4 BRD8 BRI3BP BRIP1 BTBD10 BTBD3 BTBD7 BTN2A1 BTN2A2 BTN3A3 BTRC BUB1 BUB1B BUB3 C1GALT1 C6orf62 CALD1 CALM2 CALU CAPN1 CAPS2 CASP2 CASP6 CASP8AP2 CBFB CBLB CCAR2 CCNA2 CCNB1 CCNB2 CCNE2 CCNF CCNK CCR7 CD247 CDC20 CDC25A CDC25B CDC25C CDC27 CDC34 CDC40 CDC45 CDC6 CDC7 CDCA2 CDCA3 CDCA7L CDCA8 CDH24 CDK1 CDK14 CDK2 CDK3 CDK4 CDKN1A CDKN2C CDKN2D CDKN3 CDR2 CDT1 CDV3 CDYL CENPA CENPE CENPF CENPI CENPQ CENPU CEP164 CEP250 CEP290 CEP295 CEP55 CEP68 CEP70 CFAP45 CHAF1A CHAF1B CHD7 CHD9 CHDH CHEK1 CHEK2 CHKA CHMP1B CHMP7 CHRNA10 CHST6 CIT CKAP2 CKS1B CKS2 CLCN2 CLDN12 CLDN9 CLEC2B CLEC4A CLK4 CLN8 CLPX CLSPN CLTC CMTM3 CNBP CNNM3 CNOT4 CNTRL CNTROB COG5 COL4A1 COQ7 CPM CPNE8 CREBL2 CRIP2 CRLF3 CROT CSAD CSNK1D CSNK1E CSRNP2 CSTF1 CSTF2T CTDNEP1 CTDSP1 CTDSP2 CTDSPL CTNNA1 CTNNB1 CTNNBIP1 CTNND1 CTSK CTSZ CTTNBP2 CUL5 CXADR CXXC4 CYP2U1 CYTH2 DAAM1 DAPK3 DBF4 DBF4B DCLRE1B DCLRE1C DCP2 DDAH1 DDHD1 DDX11 DDX17 DDX39B DDX3X DEPDC1 DEPDC1B DGCR8 DHFR DHX32 DIDO1 DIS3L2 DISC1 DLG1 DLGAP1 DLGAP4 DLGAP5 DMRTA1 DNAJA4 DNAJB1 DNAJB4 DNAJB6 DNAJC3 DNM2 DOCK11 DOCK7 DONSON DRD2 DSCC1 DSN1 DSP DTX3L DUSP6 DUT DYRK2 DZIP3 E2F1 E2F2 E2F7 ECT2 EFCAB14 EIF3J EIF4E EIF5 ELAVL2 EMILIN2 ENPP4 ENPP5 ENSA EPB41L4B EPB41L5 EPC1 EPHB3 ERC1 ERCC6L2 ERLIN2 ERN1 ESPL1 EVI2A EVI5 EXO1 EXOC8 EXPH5 EYA3 EZH2 EZR F11R FAIM2 FAM117B FAM120C FAM171B FAM3C FAM8A1 FANCE FANCL FANK1 FAR1 FAXC FBXO22 FBXO5 FDFT1 FGF13 FGF20 FGF21 FGFBP3 FGFR2 FH FHL1 FIGNL1 FIP1L1 FN3KRP FNBP4 FOSL2 FRAT2 FTCD FZD1 FZD8 FZR1 G2E3 GAB1 GABPB2 GALM GALNT10 GAS2L3 GDAP1 GEN1 HAPSTR1 MTCL2 NHERF1 ODAD2 PIERCE1 POLR1F PPP2R5D PPP3CA PPP3CB PPP3CC PPP6C PPP6R3 PRAF2 PRC1 PRDM10 PRICKLE2 PRIM1 PRIM2 PRKAA1 PRKAA2 PRKACA PRKCB PRKCE PRKD1 PRKDC PRMT2 PROCA1 PROX1 PRPF18 PRPS2 PRSS16 PSAP PSD3 PSMA1 PSMA4 PSMA5 PSMA8 PSMB10 PSMB3 PSMB8 PSMB9 PSMC3IP PSMD11 PSMD14 PSMD7 PTEN PTGR3 PTK2 PTPN12 PTPN13 PTPN18 PTPN6 PTPRE PTTG1IP PURA PXK RAB11FIP1 RAB1A RAB26 RAB27A RAB35 RAB3IL1 RAB8B RAB9B RABGEF1 RABIF RABL3 RAC2 RACGAP1 RAD1 RAD21 RAD23B RAD51 RAD54L RALBP1 RAP2C RAPGEF6 RASEF RBM12 RBM14 RBM15 RBM17 RBM6 RCBTB1 RCBTB2 RCOR1 REC8 REEP4 REL RERG RFC1 RFC2 RFC4 RFWD3 RFX3 RFXAP RGS12 RGS3 RHEB RHOBTB1 RIN2 RIPK1 RMI1 RNF103 RNF114 RNF144A RNF26 RNF4 RNF41 RNF8 RNPS1 RORA RPIA RPL28 RPS6KA5 RRM2 RSPH3 RSRP1 RTKN2 RTP4 RUNX1 RWDD2A SACK1C SACK1D SAMD9 SAMD9L SAPCD2 SATB1 SCN5A SDC1 SDCBP SDHAF3 SEC14L1 SEC22A SEL1L SENP2 SENP6 SERBP1 SERPINH1 SESN3 SESTD1 SF1 SF3B1 SFPQ SFRP4 SH3BP2 SHCBP1 SHMT1 SHOX2 SIX4 SKA2 SKA3 SLBP SLC16A7 SLC1A5 SLC22A23 SLC25A16 SLC25A21 SLC25A24 SLC25A27 SLC25A29 SLC25A40 SLC2A12 SLC35E3 SLC38A2 SLC45A3 SLC4A4 SLC4A7 SMAD6 SMARCB1 SMARCC2 SMC4 SMPD1 SMPD3 SNAP23 SNAPC1 SNX10 SON SOX2 SP1 SP3 SPAG1 SPAG16 SPAG9 SPAST SPC25 SPIN3 SPIRE2 SPON2 SQLE SRCAP SRRM2 SRSF1 SRSF2 SRSF5 ST6GAL1 ST6GALNAC2 STAM2 STARD8 STK17B STK38L STON1 STX6 SUDS3 SUN2 SUPT7L SURF6 SUSD6 SYNCRIP SYNE1 SYNE2 SYNJ2 SYTL4 TACC1 TAF15 TAF1A TAF1B TAF4 TAF7 TAF8 TAOK1 TAOK2 TAOK3 TBC1D5 TBC1D8 TBL2 TCEAL7 TCF19 TCF3 TCFL5 TDP1 TECPR2 TES TGFB3 THAP8 THBS2 THOC2 THUMPD2 TIFA TIMM23 TJP1 TLK2 TLR3 TMC8 TMEM167B TMEM243 TMEM254 TMPO TNFAIP1 TNFAIP8 TNKS TNS2 TOB2 TOMM20 TONSL TOP1 TOP3A TOR3A TP53INP1 TP53RK TP53TG3 TP73 TPBG TPX2 TRAF3 TRAF6 TRAK2 TRIM2 TRIM36 TRIM43 TRIM45 TRIM52 TRIM56 TRIM59 TRIM68 TRMT10A TROAP TSC1 TSPAN5 TSPYL4 TTC16 TTK TTN TTPA TUBA1B TUBA1C TUBB2B TULP3 TULP4 TUT1 TYMS TYW1 U2AF2 U2SURP UAP1 UBAP2L UBE2C UBE2D1 UBE2D3 UBE2G1 UBE2N UBE3A UBOX5 UBQLN1 UBQLN2 UBR5 UBR7 UBTF UBXN8 UGT8 UHRF1 ULK1 UNC119 UNG USP16 USP18 USP37 USP45 USP47 USP51 USP53 USPL1 UST UTP3 VANGL1 VIPR1 VMP1 VPS29 VPS37D VPS4B VSTM4 WASL WDHD1 WDR1 WDR26 WDR3 WDR36 WDR77 WEE1 WFS1 WIPF1 WSB1 WTAP WWOX WWTR1 XCL2 YEATS4 YIPF5 YPEL2 YTHDF2 YWHAE YWHAZ ZBED3 ZBTB11 ZBTB14 ZBTB21 ZBTB25 ZBTB7A ZC2HC1A ZDHHC23 ZFYVE1 ZHX2 ZHX3 ZMAT3 ZMYM1 ZMYM2 ZNF106 ZNF107 ZNF135 ZNF182 ZNF202 ZNF207 ZNF214 ZNF22 ZNF24 ZNF26 ZNF264 ZNF267 ZNF324 ZNF33A ZNF395 ZNF429 ZNF484 ZNF514 ZNF519 ZNF548 ZNF561 ZNF572 ZNF587 ZNF589 ZNF614 ZNF620 ZNF621 ZNF644 ZNF711 ZNF75D ZNF8 ZNRF2 ZRANB2 ZRANB3 ZSCAN16 ZSCAN32 ZSCAN5A

Column: supplementary_table_4_bbaa349.xlsx-TGCT-Gene; supplementary_table_5_bbaa349.xlsx-TGCT-Gene; supplementary_table_5_bbaa349.xlsx-TGCT-NAME
Caption: the rest cell-cycle genes as the core cell-cycle genes [47], which are given in **Supplementary Table S4**  Click here for additional data file
Genes (683): ACSL3 ACSL4 ACVR1 ACVR1B ACYP1 ADAM17 ADAMTS1 ADAMTS3 ADAMTSL3 ADAT1 ADCY1 ADCY6 ADGRB3 ADGRE5 ADORA2B ADRB2 AFF1 AGFG1 AGGF1 AHI1 AHNAK AIMP1 AKAP5 AKAP9 AKIRIN2 ALG10 ALPK1 AMD1 AMIGO2 AMOTL1 AMPH ANGPT2 ANK3 ANKEF1 ANKRA2 ANKRD26 ANKRD28 ANLN ANO8 ANTXR2 AP1G1 AP1S1 AP1S2 AP2A2 AP2B1 AP3M2 APBB3 APC2 APOL6 APPBP2 ARHGAP11A ARHGAP19 ARHGAP20 ARHGAP25 ARHGEF10 ARHGEF19 ARHGEF39 ARID3B ARIH2 ARL5B ARL6IP1 ARL6IP6 ARL8B ARMC7 ARMC8 ARPP19 ARRDC3 ASB13 ASB14 ASB7 ASCC3 ASH1L ASPH ASPM ATAD2 ATAT1 ATG2B ATG3 ATL2 ATM ATP1B1 ATP2A2 AURKA AURKB AVIL AZI2 B2M BAALC BAG3 BARD1 BBC3 BBS4 BBX BCAT1 BCL2 BCL6 BCL7A BCORL1 BEX4 BFAR BIRC3 BIRC5 BMF BOD1L1 BRCA1 BRCA2 BRD2 BRD4 BRI3BP BRIP1 BRSK1 BRSK2 BTBD3 BTBD7 BTN2A1 BTN2A2 BTN3A3 BTRC BUB1 BUB1B BUB3 C1GALT1 C1QTNF2 C6orf62 CABYR CACNA1C CALD1 CALU CAPN1 CAPS2 CARD14 CARD9 CASP2 CASP6 CASP8AP2 CBFB CBLB CCAR2 CCNA2 CCNB1 CCNB2 CCNE1 CCNE2 CCNK CCR7 CD247 CDC20 CDC25B CDC25C CDC27 CDC40 CDC42EP2 CDC6 CDCA2 CDCA8 CDH10 CDH24 CDK14 CDK2 CDK6 CDK7 CDKN1A CDKN1C CDKN2C CDKN2D CDYL CENPE CENPI CEP250 CEP290 CEP68 CEP70 CFAP45 CHD7 CHD9 CHDH CHKA CHMP1B CHMP7 CHST7 CISH CIT CKAP2 CKS1B CLCN2 CLDN12 CLDN9 CLEC2B CLEC4A CLK4 CLMP CLN8 CLPX CLSPN CMTM3 CNNM3 CNOT4 CNTRL CNTROB COG5 COL27A1 COL4A1 COQ7 COX7B CREB5 CROT CSAD CSNK1D CSNK1E CSPG4 CSRNP2 CSTF1 CTDNEP1 CTDSP1 CTDSP2 CTNNA1 CTNNB1 CTNND1 CTSZ CTTNBP2 CUL5 CXADR CXXC4 CYP26B1 CYP2U1 DAAM1 DBF4 DBF4B DCBLD2 DCLRE1B DCLRE1C DCP2 DDAH1 DDHD1 DDIT3 DDX17 DDX3X DDX52 DEPDC1 DEPDC1B DHX32 DISC1 DLG1 DLGAP5 DNAJB6 DOCK11 DOCK7 DOK6 DONSON DSN1 DTNA DTX3L DUSP1 DUSP6 DYRK2 DZIP3 E2F2 E2F7 ECT2 EFCAB14 EFNA1 EGFR EHD1 EIF3J EIF4E EIF5 ELAVL2 EMILIN2 ENC1 ENPP4 ENSA EPB41L5 EPC1 EPHB3 ERC1 ERCC6L2 ERLIN2 ERRFI1 ESPL1 ETS2 EVI2A EVI5 EXOC8 EYA3 EZR F11R F2RL2 FAM117B FAM171B FAM20C FAM3C FAM89B FAM8A1 FANCE FANK1 FBXO22 FBXO32 FBXO4 FBXO5 FCN1 FDFT1 FGFBP3 FHL1 FIGNL1 FNBP4 FNDC5 FOSL2 FOXD4 FRAT2 FST FZD1 FZD7 FZR1 G2E3 GAB1 GABPB2 GABRQ GADD45A GALM GALNT10 GAS2L3 GCLC GDAP1 GEM GEN1 HAPSTR1 MTCL2 NHERF1 ODAD2 PIERCE1 PPP2R5D PPP3CA PPP3CB PPP3CC PPP6R3 PRAF2 PRC1 PRDM10 PRICKLE2 PRKAA1 PRKAA2 PRKACA PRKCB PRKCE PRKD1 PRKDC PROX1 PRPF18 PRSS35 PSAP PSD3 PSMA2 PSMA5 PSMA7 PSMB10 PSMB2 PSMB3 PSMB5 PSMB6 PSMB8 PSMB9 PSMD11 PSMD7 PTGR3 PTK2 PTP4A1 PTPN12 PTPN13 PTPN18 PTPN6 PTPRE PTTG1 PTTG1IP PURA PXK PYGO1 RAB11FIP1 RAB1A RAB26 RAB27A RAB3IL1 RAB8B RAB9B RABGEF1 RABIF RABL3 RAC2 RACGAP1 RAD1 RAD21 RAD51 RAP2C RAPGEF6 RASEF RASSF1 RBM12 RBM15 RBMS3 RCBTB1 RCBTB2 RCOR1 REEP5 REL RERG RFC1 RFC2 RFWD3 RFX3 RFXAP RGS12 RGS17 RGS3 RHOB RHOBTB1 RIN2 RIPK1 RMI1 RND2 RNF103 RNF114 RNF144A RNF144B RNF152 RNF26 RNF4 RNF41 RNF8 RNPS1 ROR2 RORC RPA3 RPIA RPS6KA5 RRM2 RSBN1 RSPH3 RTP4 RUNX1 RWDD2A SACK1C SACK1D SAMD9 SAMD9L SAPCD2 SATB1 SDC1 SDCBP SEC22A SEL1L SENP2 SENP6 SERBP1 SESN3 SESTD1 SF1 SHOX2 SIX4 SKA3 SLC16A7 SLC1A1 SLC25A24 SLC25A27 SLC25A40 SLC25A5 SLC2A12 SLC2A4 SLC2A4RG SLC38A2 SLC45A3 SLC4A11 SLC4A4 SLC4A7 SLCO2A1 SLCO4A1 SMAD6 SMARCA2 SMARCC2 SMC4 SMPD3 SMTN SNAP23 SNAPC1 SON SOX2 SP1 SP3 SP8 SPAG16 SPAG9 SPAST SPC25 SPIN3 SRCAP SRD5A2 SRSF1 SRSF2 SSBP2 STAM2 STARD8 STK17B STON1 STX6 SUDS3 SUN2 SURF6 SUSD6 SYNCRIP SYNE1 SYNE2 SYNJ2 SYT15 SYTL4 TACC1 TAF1A TAF1B TAF4 TAF7 TAOK1 TAOK2 TBC1D5 TBL2 TCEAL7 TCIRG1 TDP1 TECPR2 TERT TES TGFA TGFB3 THAP8 THBS2 THUMPD2 TIFA TIGD5 TJP1 TLK2 TLR3 TLR6 TM4SF1 TMC8 TMEM138 TMEM167B TMPO TNFAIP1 TNFAIP2 TNFAIP8 TNKS TNS2 TOB2 TOMM20 TOP1 TOR3A TP53INP1 TP73 TPPP TRAF1 TRAF6 TRAK2 TREX1 TRIM2 TRIM45 TRIM52 TRIM59 TRIM68 TRIM71 TRMT10A TSC1 TSC22D3 TSLP TSPAN5 TSPYL4 TTC16 TTK TTN TTPA TTYH2 TUBA1C TUBB2B TULP3 TULP4 TXNRD1 TYMS TYW1 U2AF2 U2SURP UBE2C UBE2D1 UBE2D3 UBE2G1 UBE2N UBE3A UBOX5 UBQLN2 UBR7 UBTF UBXN8 UHRF1 ULK1 UNG USP16 USP37 USP43 USP44 USP47 USP51 USPL1 VANGL1 VPS4B VSTM4 WDR1 WDR26 WDR3 WDR36 WDR45 WDR77 WEE1 WIPF1 WTAP WWOX WWTR1 XCL2 YIPF5 YPEL2 YTHDF2 YWHAE ZBED3 ZBTB11 ZBTB14 ZBTB21 ZBTB25 ZBTB7A ZC2HC1A ZC3HAV1 ZC4H2 ZDHHC14 ZDHHC23 ZFPM2 ZFTRAF1 ZFYVE1 ZHX3 ZIC3 ZMAT3 ZMYM1 ZMYM2 ZNF106 ZNF107 ZNF134 ZNF135 ZNF182 ZNF207 ZNF214 ZNF22 ZNF226 ZNF24 ZNF26 ZNF264 ZNF267 ZNF324 ZNF33A ZNF395 ZNF429 ZNF467 ZNF484 ZNF514 ZNF519 ZNF548 ZNF561 ZNF572 ZNF580 ZNF587 ZNF589 ZNF610 ZNF614 ZNF620 ZNF621 ZNF644 ZNF71 ZNF711 ZNF8 ZNRF2 ZRANB2 ZRANB3 ZSCAN32

Column: supplementary_table_4_bbaa349.xlsx-TNBC-Gene; supplementary_table_5_bbaa349.xlsx-TNBC-Gene; supplementary_table_5_bbaa349.xlsx-TNBC-NAME
Caption: the rest cell-cycle genes as the core cell-cycle genes [47], which are given in **Supplementary Table S4**  Click here for additional data file
Genes (834): ABCB1 ACACA ACSL4 ACVR1 ACVR1B ACYP1 ADAM17 ADAMTS1 ADAMTSL3 ADAT1 ADCY1 ADCY6 ADGRB3 ADGRE5 ADIRF AFF1 AGFG1 AGGF1 AHI1 AHNAK AIFM2 AIMP1 AKAP5 AKAP9 AKIRIN2 ALG10 ALPK1 AMD1 AMIGO2 AMOTL1 ANGPT2 ANK3 ANKEF1 ANKRA2 ANKRD26 ANKRD28 ANKRD49 ANLN ANO8 ANP32E ANTXR2 ANXA1 AP1G1 AP1S2 AP2A2 AP2B1 AP3M2 APEX1 APOBEC3C APOBEC3F APOL6 APP APPBP2 AREG ARHGAP11A ARHGAP19 ARHGAP20 ARHGAP25 ARHGEF10 ARHGEF19 ARHGEF39 ARID3B ARIH2 ARL5B ARL6IP1 ARL6IP6 ARL8B ARMC7 ARMC8 ARPP19 ARRDC3 ASB7 ASCC3 ASH1L ASPH ASPM ASTE1 ATAD2 ATAT1 ATF3 ATG2B ATG3 ATG7 ATL2 ATM ATP2A2 AURKA AURKB AZI2 AZIN2 B2M BAALC BAG3 BANP BARD1 BBC3 BBS4 BBX BCAR3 BCAT1 BCL11A BCL11B BCL2 BCL2L11 BCL6 BCL7A BCORL1 BDKRB1 BFAR BIRC3 BIRC5 BLM BMF BOD1L1 BRCA1 BRCA2 BRD2 BRD3 BRD4 BRD8 BRI3BP BRIP1 BRSK1 BRSK2 BTBD10 BTBD3 BTBD7 BTG3 BTN2A1 BTN2A2 BTN3A3 BTRC BUB1 BUB1B C1GALT1 C2CD4C C6orf62 CABYR CACNA1C CALD1 CALM2 CALU CAMK4 CAPS2 CARD14 CARD9 CASP2 CASP6 CASP8AP2 CBFB CBLB CCAR2 CCNA2 CCNB1 CCNB2 CCNE1 CCNE2 CCNF CCNK CCR7 CCT4 CD200 CD247 CDC20 CDC25A CDC25B CDC25C CDC27 CDC40 CDC42EP2 CDC45 CDC6 CDC7 CDCA2 CDCA3 CDCA7L CDCA8 CDH24 CDK1 CDK14 CDK2 CDK3 CDK4 CDK6 CDKN1C CDKN2C CDKN2D CDKN3 CDR2 CDT1 CDV3 CDYL CELSR1 CENPA CENPE CENPF CENPI CENPQ CENPU CEP164 CEP250 CEP290 CEP295 CEP55 CEP68 CEP70 CFAP45 CFLAR CHAF1A CHAF1B CHD7 CHD9 CHDH CHEK1 CHEK2 CHMP1B CHMP7 CHRNA10 CHST6 CHST7 CISH CIT CKAP2 CKS1B CKS2 CLDN12 CLEC2B CLEC4A CLEC4D CLK1 CLK4 CLMP CLN8 CLPX CLSPN CLTC CMTM3 CNBP CNNM3 CNOT4 CNTRL CNTROB COG5 COL27A1 COL4A1 COL4A4 COQ7 CPA3 CPNE8 CREBL2 CRIP2 CRLF3 CROT CSNK1D CSRNP2 CSTF1 CSTF2T CTDNEP1 CTDSP1 CTDSP2 CTDSPL CTNNA1 CTNNB1 CTSK CTSZ CUL5 CXADR CXXC4 CYP1A1 CYP2U1 DAAM1 DBF4 DBF4B DCBLD2 DCLRE1B DCLRE1C DCP2 DDAH1 DDHD1 DDX10 DDX11 DDX17 DDX39B DDX3X DDX52 DEPDC1 DEPDC1B DGCR8 DHFR DIDO1 DIS3L2 DISC1 DLG1 DLGAP4 DLGAP5 DLX4 DMRTA1 DNAJA1 DNAJA4 DNAJB1 DNAJB4 DNAJB6 DNAJC3 DNM2 DNM3 DOCK11 DOCK7 DOK6 DONSON DRAP1 DRD2 DSCC1 DSN1 DSP DTX3L DUSP1 DUT DYNLL1 DYRK2 DZIP3 E2F1 E2F2 E2F5 E2F7 ECT2 EFCAB14 EFNA3 EHD1 EHMT2 EIF3J EIF4E EIF5 ELAVL2 EMILIN2 ENPP4 ENPP5 ENSA EPB41L4B EPB41L5 EPC1 EPHB3 ERC1 ERCC6L2 ERLIN2 ERN1 ESPL1 ETS2 EVI2A EVI5 EXO1 EXOC8 EXPH5 EYA3 EZH2 EZR F11R F2RL2 FAM110A FAM117B FAM171B FAM3C FAM8A1 FANCE FANCL FANK1 FAR1 FAXC FBXO22 FBXO4 FBXO5 FCN1 FGF20 FGF9 FH FHL1 FIGNL1 FIP1L1 FN3KRP FNBP4 FOSL2 FST FZD7 FZR1 G2E3 GAB1 GABPB2 GALM GALNT10 GAMT GAS2L3 GCLC GDAP1 GEN1 HAPSTR1 MTCL2 NHERF1 PIERCE1 POLR1F PPP2R5D PPP3CA PPP3CB PPP3CC PPP6C PPP6R3 PRC1 PRDM10 PREX1 PRICKLE2 PRIM1 PRIM2 PRKAA1 PRKAA2 PRKACA PRKCB PRKCE PRKD1 PRKDC PRMT2 PROX1 PRPF18 PRPS2 PRSS16 PRSS35 PSAP PSCA PSD3 PSIP1 PSMA1 PSMA2 PSMA3 PSMA4 PSMA5 PSMA6 PSMB10 PSMB2 PSMB7 PSMB8 PSMB9 PSMC3IP PSMD11 PSMD14 PSMD7 PTEN PTGR3 PTK2 PTP4A1 PTPN12 PTPN13 PTPN18 PTPN2 PTPN6 PTPRE PTTG1 PTTG1IP PTTG2 PURA PVALB PXK PYGO1 RAB11FIP1 RAB1A RAB26 RAB27A RAB31 RAB35 RAB39B RAB4B RAB8B RAB9B RABGEF1 RABIF RABL3 RAC2 RACGAP1 RAD1 RAD21 RAD23B RAD51 RAD54L RALBP1 RAP2C RAPGEF6 RASEF RBBP8 RBM12 RBM14 RBM15 RBM17 RBM6 RBMS3 RCBTB1 RCBTB2 RCOR1 REC8 REL RFC1 RFC2 RFC4 RFWD3 RFX3 RFXAP RGS12 RGS16 RGS17 RGS3 RHEB RHOB RHOBTB1 RIMS4 RIN2 RIPK1 RMI1 RND2 RNF103 RNF114 RNF144A RNF26 RNF4 RNF41 RNF8 RNPS1 ROR2 RPA3 RPIA RPL28 RPS6KA5 RPS6KB1 RRM2 RSBN1 RSPH3 RSRP1 RTKN2 RTN4R RTP4 RUNX1 RUVBL1 RWDD2A SACK1D SAMD9 SAMD9L SAP30BP SAPCD2 SCN5A SDCBP SEC14L1 SEC22A SEC62 SEL1L SENP2 SENP6 SERBP1 SERP1 SERTAD3 SESN2 SESN3 SESTD1 SF1 SF3B1 SFPQ SFRP4 SH3BP2 SHCBP1 SIGLEC6 SIX4 SKA2 SKA3 SLBP SLC16A7 SLC1A1 SLC1A3 SLC25A16 SLC25A24 SLC25A40 SLC25A5 SLC2A12 SLC35E3 SLC38A2 SLC4A7 SLC7A2 SLCO2A1 SMARCB1 SMARCC2 SMC4 SMPD1 SMPD3 SNAP23 SNAP29 SNAPC1 SNX10 SNX21 SNX22 SOAT2 SON SP1 SP3 SPAG1 SPAG16 SPAG5 SPAG9 SPAST SPC25 SPIN3 SPIRE2 SRCAP SRSF1 SRSF2 SRSF5 SSBP2 ST6GAL1 ST6GALNAC2 STAM2 STARD8 STK17B STK38L STON1 STX6 SUDS3 SUN2 SUPT7L SUSD6 SYNCRIP SYNE1 SYNE2 SYNJ2 SYT9 SYTL4 TACC1 TACC3 TAF15 TAF1A TAF1B TAF4 TAF7 TAF8 TAOK1 TAOK2 TAOK3 TBC1D22A TBC1D5 TBC1D8 TBL2 TCEAL7 TCF19 TCF3 TCFL5 TCIRG1 TDP1 TECPR2 TERT TES TGFB3 THBS2 THOC2 THOC5 THUMPD2 TIFA TJP1 TLK2 TLR3 TLR6 TMC8 TMEM167B TMEM243 TMEM254 TMPO TMTC1 TNFAIP1 TNFAIP2 TNFAIP8 TNFRSF25 TNKS TNS2 TOB2 TOMM20 TONSL TOP1 TOP2A TOP3A TP53INP1 TP73 TPBG TPX2 TRAF1 TRAF3 TRAF6 TRAK2 TREX1 TRIM2 TRIM36 TRIM52 TRIM56 TRIM59 TRIM68 TRIM71 TRMT10A TROAP TSC1 TSC22D3 TSEN54 TSPAN5 TSPYL4 TTC16 TTC39B TTK TUBA1B TUBA1C TUBD1 TULP3 TULP4 TUT1 TXNRD1 TYMS TYW1 U2AF2 U2SURP UAP1 UBAP2L UBE2C UBE2D1 UBE2D3 UBE2G1 UBE2N UBE2S UBE3A UBQLN1 UBQLN2 UBR5 UBR7 UBTF UGT8 UHRF1 ULK1 UNG USP16 USP18 USP37 USP43 USP44 USP45 USP47 USP51 USP53 USPL1 UTP3 VANGL1 VMP1 VPS29 VPS4A VPS4B VRK1 VSTM4 WASL WDHD1 WDR1 WDR26 WDR3 WDR36 WDR77 WEE1 WFS1 WIPF1 WSB1 WTAP WWOX WWTR1 XCL2 YEATS4 YIPF5 YPEL2 YPEL4 YTHDF2 YWHAE YWHAZ ZBED3 ZBTB11 ZBTB14 ZBTB21 ZBTB25 ZBTB7A ZC2HC1A ZC3HAV1 ZC4H2 ZDHHC23 ZFPM2 ZFYVE1 ZHX2 ZHX3 ZMYM1 ZMYM2 ZNF106 ZNF107 ZNF134 ZNF135 ZNF165 ZNF182 ZNF202 ZNF207 ZNF214 ZNF22 ZNF226 ZNF24 ZNF26 ZNF264 ZNF267 ZNF324 ZNF33A ZNF395 ZNF429 ZNF467 ZNF480 ZNF484 ZNF514 ZNF519 ZNF548 ZNF561 ZNF572 ZNF587 ZNF589 ZNF610 ZNF614 ZNF620 ZNF621 ZNF644 ZNF71 ZNF711 ZNF75D ZNF8 ZNRF2 ZRANB2 ZRANB3 ZRSR2 ZSCAN16 ZSCAN32 ZSCAN5A

Column: supplementary_table_2_bbaa349.xlsx-ligand-receptor
Caption: cancer type, with the detailed gene names and the corresponding age-dependent concentrations given in **Supplementary Table S2**  Click here for additional data file
Genes (9): ACVR1B EPHA2 ERBB3 F11R LRP1 MST1R PLAUR PTPRK TNFRSF12A

Column: supplementary_table_2_bbaa349.xlsx-ligand-ligand
Caption: cancer type, with the detailed gene names and the corresponding age-dependent concentrations given in **Supplementary Table S2**  Click here for additional data file
Genes (11): APOE BDNF BMP7 EFNA4 INHBC LGALS9 MST1 NRG2 PLAU TGFB2 TNFSF12

Column: supplementary_table_1_bbaa349.xlsx-TNBC-Gene
Caption: growth-signal receptor genes are upregulated in TNBC samples versus controls (see METHODS), detailed in **Supplementary Table S1**  Click here for additional data file
Genes (100): ADIPOR1 ADORA1 ADORA2A ADORA2B BMPR1B CCR2 CCR3 CCR6 CELSR2 CELSR3 CHRM1 CHRM3 CHRNA1 CHRNA3 CHRNA4 CHRNA5 CHRNA6 CHRNA9 CHRNB2 CHRNB4 CHRND CNR2 CRHR1 CXCR4 EPHA1 EPHA7 EPHA8 EPHB2 EPHB3 EPS8L1 ERBB3 F11R F2RL1 FGFR2 FGFR3 FGFR4 FLT3 FOLR1 FZD2 FZD3 FZD6 FZD9 GABRG2 GAPT GFRA3 GHRHR GLP1R GPR39 GPRC5A GRB14 GRB7 HAVCR2 HRH3 HTR3A IL12RB2 IL1B IL1RN IL2RA IRS4 KISS1R LILRB1 LPAR5 LRP12 LRP8 MSR1 MST1R OPRD1 P2RX2 P2RX5 P2RY10 P2RY6 PLAUR PRLR PTAFR PTK7 PTPRJ PTPRK PTPRZ1 RELT RIPK4 ROS1 SMO TFRC TGFBR3L TLR8 TNFRSF11A TNFRSF11B TNFRSF12A TNFRSF13B TNFRSF13C TNFRSF17 TNFRSF18 TNFRSF19 TNFRSF21 TNFRSF9 TRAF2 TRAF4 TRIP13 TRPV6 VDR

Column: supplementary_table_1_bbaa349.xlsx-CESC-Gene
Caption: growth-signal receptor genes are upregulated in TNBC samples versus controls (see METHODS), detailed in **Supplementary Table S1**  Click here for additional data file
Genes (83): ACVR1C ADGRE2 ADGRE3 ADGRG1 ADORA1 ADORA2B CCR3 CCR6 CELSR1 CELSR2 CELSR3 CHRNA1 CHRNA3 CHRNA5 CHRNA9 CHRNB2 CHRNB4 CNR2 DDR1 EPHA2 EPHA8 EPHB2 EPS8L3 ERBB2 ERBB3 ESRRA F11R F2RL1 FGFR3 FGFR4 FZD6 FZD9 GPR39 GPRC5A GRB14 GRB7 GRIN1 HAVCR2 HTR3A IGFLR1 IL10RB IL12RB2 IL1B IL23R IL2RA KISS1R KLRK1 LILRB1 LRP8 MET MSR1 MST1R OPRD1 P2RX5 P2RY10 P2RY13 P2RY6 PLAUR PTAFR PTPRK PTPRZ1 RELT RIPK4 ROS1 SUCNR1 TFRC TLR8 TNFRSF10A TNFRSF12A TNFRSF13B TNFRSF13C TNFRSF17 TNFRSF18 TNFRSF21 TNFRSF4 TNFRSF6B TNFRSF9 TRAF2 TRAF4 TREM2 TRIP13 TRPV6 VDR
